Paper: PMC13771656
Gene lists read by software from the paper's tables and supplementary files (Rummagene). Names were converted to human gene symbols, whatever the organism studied; row order is not kept.

Column: ADVS-9999-e78660-s001.xlsx-Table_S4-Genes_involve_in_lipid_metabolism-related_pathways_from_MsigDB_database
Genes (1655): A3GALT2, A4GALT, AACS, AAK1, AASDH, ABCA1, ABCA12, ABCA13, ABCA2, ABCA3, ABCA5, ABCA7, ABCA8, ABCB11, ABCB4, ABCC1, ABCD1, ABCD2, ABCD3, ABCD4, ABCG1, ABCG2, ABCG4, ABCG5, ABCG8, ABHD1, ABHD12, ABHD2, ABHD3, ABHD4, ABHD5, ABHD6, ABL1, ABL2, ACAA1, ACAA2, ACACA, ACACB, ACAD10, ACAD11, ACAD9, ACADL, ACADM, ACADS, ACADSB, ACADVL, ACAT1, ACAT2, ACBD3, ACBD4, ACBD5, ACBD7, ACE2, ACER1, ACER2, ACER3, ACHE, ACKR3, ACLY, ACOT1, ACOT11, ACOT12, ACOT2, ACOT4, ACOT6, ACOT7, ACOT8, ACOX1, ACOX2, ACOX3, ACOXL, ACP6, ACSBG1, ACSBG2, ACSF2, ACSF3, ACSL1, ACSL3, ACSL4, ACSL5, ACSL6, ACSM1, ACSM2A, ACSM2B, ACSM3, ACSM4, ACSM5, ACSM6, ACSS1, ACSS2, ACSS3, ACTB, ACTG1, ADAM9, ADCK1, ADGRB1, ADGRF5, ADH4, ADH5, ADH7, ADIPOQ, ADIPOR1, ADIPOR2, ADM, ADORA1, ADORA2A, ADRB2, ADRB3, ADTRP, AGK, AGMO, AGPAT1, AGPAT2, AGPAT3, AGPAT4, AGPAT5, AGPS, AHI1, AHR, AHSG, AIF1, AIG1, AJUBA, AKR1B1, AKR1B15, AKR1C1, AKR1C2, AKR1C3, AKR1C4, AKR1D1, AKT1, AKT2, ALDH1A2, ALDH1A3, ALDH1L2, ALDH3A2, ALDH8A1, ALKBH7, ALOX12, ALOX12B, ALOX15, ALOX15B, ALOX5, ALOX5AP, ALOXE3, AMACR, AMN, AMPH, ANG, ANGPT1, ANGPTL3, ANGPTL4, ANGPTL8, ANK2, ANKFY1, ANKRD13A, ANKRD13B, ANKRD13D, ANKRD23, ANO6, ANXA1, ANXA11, ANXA2, ANXA3, AOAH, AP1G1, AP1S1, AP2A1, AP2A2, AP2B1, AP2M1, AP2S1, AP3B2, AP3D1, AP3M1, AP3M2, AP3S1, AP3S2, APELA, APLN, APLP1, APOA1, APOA2, APOA4, APOA5, APOB, APOC1, APOC2, APOC3, APOC4, APOE, APOM, APP, APPL1, APPL2, AQP8, ARC, ARF1, ARF6, ARFGAP1, ARHGAP12, ARHGAP25, ARHGAP27, ARL8B, ARMC5, ARR3, ARRB1, ARRB2, ARV1, ASAH1, ASAH2, ASGR1, ASGR2, ASS1, ASXL3, ATAD1, ATG14, ATG3, ATG5, ATM, ATP13A2, ATP1A1, ATP6V1B1, ATP6V1H, ATP9A, ATP9B, ATXN2, AUH, AVIL, AVP, AVPR1A, AWAT1, AWAT2, AXL, AZU1, B2M, B3GALNT1, B3GALT1, B3GALT2, B3GALT4, B3GNT5, B4GALNT1, B4GALT3, B4GALT4, B4GALT5, B4GALT6, BAAT, BCKDK, BCL10, BCL2L1, BCL2L11, BCO1, BCR, BDH2, BECN1, BGLAP, BICD1, BIN1, BIN2, BIN3, BLOC1S6, BLTP1, BMP2, BMP2K, BMP5, BMP6, BMX, BPNT1, BPNT2, BRCA1, BTBD9, BTG2, BTK, C1QTNF3, C2, C20orf173, C3, C4A, C4B, C4BPA, C4BPB, C9orf72, CACNA1H, CACNG2, CACNG3, CACNG4, CACNG5, CACNG7, CACNG8, CALCRL, CALR, CALY, CAMK1D, CANX, CAP1, CAPN2, CARMIL1, CAV1, CAV2, CAV3, CBL, CBLL1, CBR1, CBR4, CCDC3, CCDC32, CCL19, CCL2, CCL21, CCN1, CCR2, CD14, CD151, CD177, CD209, CD22, CD24, CD300A, CD300LF, CD302, CD36, CD47, CD63, CD74, CD81, CD9, CD93, CDC42, CDC42SE1, CDC42SE2, CDH13, CDIPT, CDK4, CDK5, CDS1, CDS2, CEACAM1, CEACAM4, CEBPA, CEBPE, CEPT1, CERK, CERKL, CERS1, CERS2, CERS3, CERS4, CERS5, CERS6, CERT1, CES1, CES2, CETP, CFP, CFTR, CGA, CH25H, CHAT, CHKA, CHKB, CHP1, CHPT1, CISH, CLCN2, CLCN3, CLCN5, CLDN1, CLEC10A, CLEC4F, CLEC4M, CLEC7A, CLEC9A, CLINT1, CLIP3, CLN3, CLN8, CLTA, CLTB, CLTC, CLTCL1, CLU, CMPK2, CNBP, CNEP1R1, CNN2, CNR1, COLEC10, COLEC11, COLEC12, COMMD9, COMT, COQ2, CORO1A, CORO1C, CPT1A, CPT1B, CPT1C, CPT2, CRAT, CREB1, CREBL2, CREG1, CRH, CRLS1, CROT, CRP, CRPPA, CRYBA1, CRYL1, CSK, CSNK1D, CSNK1E, CSNK1G1, CSNK1G2, CSNK1G3, CTBP1, CTDNEP1, CTSL, CTTN, CUBN, CWH43, CXCL16, CXCL8, CXCR1, CXCR2, CYB5R1, CYB5R2, CYB5R3, CYBA, CYGB, CYP11A1, CYP11B1, CYP11B2, CYP17A1, CYP19A1, CYP1A1, CYP1A2, CYP1B1, CYP21A2, CYP27A1, CYP27B1, CYP2A13, CYP2A6, CYP2A7, CYP2B6, CYP2C18, CYP2C19, CYP2C8, CYP2C9, CYP2D6, CYP2D7, CYP2E1, CYP2F1, CYP2J2, CYP2R1, CYP2S1, CYP2U1, CYP39A1, CYP3A4, CYP3A7, CYP46A1, CYP4A11, CYP4A22, CYP4B1, CYP4F11, CYP4F12, CYP4F2, CYP4F22, CYP4F3, CYP4F8, CYP4V2, CYP4Z1, CYP51A1, CYP7A1, CYP7B1, CYP8B1, CYTH2, DAB2, DAGLA, DAGLB, DBI, DBNL, DCAF5, DDIT4, DDX20, DDX3X, DECR1, DECR2, DEGS1, DEGS2, DENND1A, DENND1B, DENND1C, DGAT1, DGAT2, DGAT2L6, DGKA, DGKB, DGKD, DGKE, DGKG, DGKH, DGKI, DGKK, DGKQ, DGKZ, DHCR24, DHCR7, DHDDS, DHH, DHRS11, DHRS7B, DHRS9, DISP3, DKK1, DKK3, DKKL1, DLG4, DLL1, DNAJA1, DNAJC13, DNAJC6, DNER, DNM1, DNM1L, DNM2, DNM3, DOCK1, DOCK2, DOLK, DOLPP1, DPM1, DPM2, DPM3, DPP4, DPYSL2, DRD2, DRD3, DRD4, DTNBP1, DYSF, EBP, ECH1, ECHDC1, ECHDC2, ECHDC3, ECHS1, ECI1, ECI2, EDN1, EDN2, EEA1, EEF2K, EFNB2, EFR3A, EFR3B, EGF, EGR1, EHBP1, EHD1, EHD2, EHD3, EHD4, EHHADH, EIF2AK1, EIF6, ELANE, ELMO1, ELMO2, ELMO3, ELOVL1, ELOVL2, ELOVL3, ELOVL4, ELOVL5, ELOVL6, ELOVL7, ENPP7, ENTHD1, ENTREP1, EPHA3, EPHB2, EPHX1, EPHX2, EPN1, EPN2, EPN3, EPS15, EPS15L1, EQTN, ERFE, ERG28, ERLIN1, ERLIN2, ERRFI1, ESYT2, ETFA, ETFB, ETFBKMT, ETFDH, ETNK1, ETNK2, EZR, F2RL1, FA2H, FAAH, FAAH2, FABP1, FABP2, FABP3, FABP4, FABP5, FADS1, FADS2, FADS3, FADS6, FAR1, FAR2, FASN, FAXDC2, FBXO32, FBXW7, FCER1G, FCER2, FCGR1A, FCGR2A, FCGR2B, FCGR2C, FCHO1, FCHO2, FCHSD2, FCMR, FCN1, FCN2, FCN3, FDFT1, FDPS, FDX1, FDXR, FGF1, FGF19, FGFR4, FGR, FIG4, FITM1, FITM2, FKBP15, FKBP4, FLOT1, FMO1, FMO2, FMO4, FMR1, FNBP1, FNBP1L, FOLR1, FOS, FPR2, FSHB, FUNDC2, FUT1, FUT2, FUT6, FUT9, FYN, G6PC1, G6PD, GAK, GAL3ST1, GAL3ST2, GAL3ST3, GAL3ST4, GAPVD1, GAS6, GATA2, GBA1, GBGT1, GCDH, GCKR, GDAP1, GDF15, GFI1, GGPS1, GGT1, GGT5, GGT6, GGT7, GGTA1, GGTLC1, GGTLC2, GGTLC3, GH1, GHR, GHSR, GIP, GIT1, GJB3, GK, GLYATL2, GNB1, GNPAT, GOT1, GPAA1, GPAM, GPAT2, GPAT3, GPAT4, GPC3, GPER1, GPIHBP1, GPLD1, GPR107, GPRC6A, GPX1, GPX4, GRAMD1B, GRB2, GREM1, GRIA1, GRK2, GRK3, GRK4, GSG1L, GSK3B, GSN, GSTA1, GSTM1, GSTM2, GSTM4, GSTP1, GTF2H2, GULP1, H1-1, H6PD, HACD1, HACD2, HACD3, HACD4, HACL1, HACL2, HADH, HADHA, HADHB, HAO1, HAO2, HAVCR1, HCK, HDAC9, HDHD5, HEATR5A, HEATR5B, HES1, HEXB, HFE, HGS, HINT2, HIP1, HIP1R, HMGB1, HMGCL, HMGCLL1, HMGCR, HMGCS1, HMGCS2, HMMR, HNF4A, HNRNPK, HOOK2, HPCA, HPGD, HPGDS, HPS6, HRAS, HSD17B1, HSD17B10, HSD17B11, HSD17B12, HSD17B13, HSD17B2, HSD17B3, HSD17B4, HSD17B6, HSD17B7, HSD17B8, HSD3B1, HSD3B2, HSD3B7, HSPA1B, HSPA8, HSPG2, HTD2, HTR1B, HTR2A, HTR2B, HTR2C, HYCC1, HYCC2, ICAM3, ICAM5, IDH1, IDI1, IDI2, IFNG, IGF1R, IGF2R, IGFBP7, IL10RA, IL15, IL15RA, IL18, IL1A, IL1B, IL2RB, IL2RG, IL4, IMPA1, IMPA2, INPP1, INPP4A, INPP4B, INPP5D, INPP5E, INPP5F, INPP5J, INPP5K, INPPL1, INS, INSIG1, INSIG2, INSR, IP6K1, IP6K2, IP6K3, IRAK1, IRAK4, IRF8, IRS1, IRS2, ISYNA1, ITCH, ITGA2, ITGA4, ITGAL, ITGAM, ITGAV, ITGB1, ITGB2, ITGB3, ITGB6, ITPKA, ITPKB, ITPKC, ITSN1, ITSN2, IVD, JMJD6, JPT2, KAT2B, KAT5, KCNQ3, KDSR, KLHL25, LAMTOR1, LARGE1, LBP, LBR, LCAT, LCLAT1, LDAH, LDLR, LDLRAD3, LDLRAP1, LEP, LEPR, LETMD1, LGALS3, LHB, LHCGR, LIAS, LILRB1, LILRB4, LIMA1, LIMK1, LIPA, LIPC, LIPG, LIPH, LIPI, LMAN2, LMBR1L, LMBRD1, LONP2, LPAR1, LPCAT1, LPCAT2, LPCAT3, LPCAT4, LPGAT1, LPIN1, LPIN2, LPIN3, LPL, LRP1, LRP10, LRP12, LRP1B, LRP2, LRP3, LRP4, LRP5, LRP6, LRP8, LRPAP1, LRRK2, LRRTM1, LRRTM2, LRSAM1, LSS, LTAP1, LTC4S, LY75, LYAR, LYN, LYPLA1, LYPLA2, LYST, LYVE1, M6PR, MAGI2, MALL, MALRD1, MAP2K3, MAPK1, MAPK14, MAPK3, MAPKAPK2, MAPKAPK3, MARCHF2, MARCHF3, MARCO, MBL2, MBLAC2, MBOAT1, MBOAT2, MBOAT7, MBTPS1, MBTPS2, MCAT, MCEE, MCTP1, MECR, MED1, MED13, MEGF10, MERTK, MESD, MET, MFGE8, MFSD2A, MFSD2B, MGLL, MGST3, MIB1, MICALL1, MID1IP1, MIF, MINAR2, MKLN1, MLC1, MLST8, MLXIPL, MLYCD, MMUT, MOGAT1, MOGAT2, MOGAT3, MORC2, MPPE1, MRC1, MRC2, MSMO1, MSR1, MST1R, MTCH2, MTDH, MTLN, MTM1, MTMR1, MTMR14, MTMR2, MTMR3, MTMR4, MTMR6, MTMR7, MTMR9, MTOR, MTTP, MVD, MVK, MYCBPAP, MYD88, MYH9, MYLIP, MYO15A, MYO18A, MYO1A, MYO1B, MYO1C, MYO1D, MYO1E, MYO1F, MYO1G, MYO1H, MYO6, MYO7A, MYO7B, NAAA, NCF2, NCF4, NCKAP1L, NCKIPSD, NCOR1, NDP, NDUFAB1, NECAB2, NECAP1, NECAP2, NEDD4, NEDD4L, NEU3, NEURL1B, NEURL3, NFKB1, NFKBIB, NFKBIZ, NLGN1, NLGN2, NLGN3, NLGN4X, NLGN4Y, NME1, NOD2, NOSTRIN, NPC1, NPC1L1, NPC2, NR0B1, NR1D1, NR1D2, NR1H2, NR1H3, NR1H4, NR3C1, NR5A1, NR5A2, NRG1, NSDHL, NTF3, NUDT19, NUDT7, NUDT8, NUMB, NUS1, OCIAD1, OCIAD2, OCRL, OGT, OLAH, OPHN1, OR10J5, ORMDL1, ORMDL2, ORMDL3, OSBP, OSBPL1A, OSBPL2, OSBPL3, OSBPL6, OSBPL7, OSBPL9, OXSM, P2RX1, P2RX7, P2RY6, P3R3URF, PACSIN1, PACSIN2, PACSIN3, PAK1, PAM, PANK2, PBX1, PCCA, PCCB, PCK1, PCK2, PCSK9, PCYT1A, PCYT1B, PCYT2, PDE8B, PDGFA, PDGFB, PDK1, PDK2, PDK3, PDK4, PDLIM7, PDSS1, PDSS2, PEAR1, PECAM1, PECR, PEDS1, PEMT, PER2, PEX13, PEX2, PEX5, PEX7, PGAP1, PGAP2, PGAP3, PGAP4, PGS1, PHYH, PI4K2A, PI4K2B, PI4KA, PI4KB, PIBF1, PICALM, PICK1, PIGA, PIGB, PIGC, PIGF, PIGG, PIGH, PIGK, PIGL, PIGM, PIGN, PIGO, PIGP, PIGQ, PIGS, PIGT, PIGU, PIGV, PIGW, PIGX, PIGY, PIGZ, PIK3C2A, PIK3C2B, PIK3C2G, PIK3C3, PIK3CA, PIK3CB, PIK3CD, PIK3CG, PIK3R1, PIK3R2, PIK3R3, PIK3R4, PIKFYVE, PIM1, PIP4K2A, PIP4K2B, PIP4K2C, PIP4P2, PIP5K1A, PIP5K1B, PIP5K1C, PIP5KL1, PISD, PITPNM1, PITPNM2, PITPNM3, PLA2G10, PLA2G12B, PLA2G15, PLA2G1B, PLA2G2C, PLA2G2F, PLA2G3, PLA2G4A, PLA2G4B, PLA2G4C, PLA2G4D, PLA2G4F, PLA2G5, PLA2G6, PLA2R1, PLAA, PLAAT3, PLCB1, PLCE1, PLCG2, PLD1, PLD2, PLD4, PLIN5, PLP1, PLPP4, PLPP6, PLSCR1, PLSCR3, PM20D1, PMVK, PNPLA1, PNPLA2, PNPLA3, PNPLA4, PNPLA5, PNPLA8, POLD1, PPARA, PPARD, PPARG, PPARGC1A, PPM1L, PPP3CA, PPP3CB, PPP3CC, PPP3R1, PPT1, PPT2, PRKAA1, PRKAA2, PRKAB1, PRKAB2, PRKAG1, PRKAG2, PRKAG3, PRKAR2B, PRKCD, PRKCE, PRKCG, PRKD1, PRKD2, PRKD3, PRKG1, PRKN, PRLR, PRMT3, PROM2, PROX1, PRPF19, PRTN3, PRXL2B, PSEN1, PSTPIP1, PTDSS1, PTDSS2, PTEN, PTGDS, PTGES, PTGES2, PTGES3, PTGIS, PTGR1, PTGR2, PTGR3, PTGS1, PTGS2, PTK2, PTK6, PTPMT1, PTPN1, PTPRC, PTPRJ, PTX3, PYCARD, QKI, RAB11FIP2, RAB14, RAB17, RAB1A, RAB20, RAB21, RAB22A, RAB27A, RAB27B, RAB31, RAB34, RAB38, RAB39A, RAB4A, RAB4B, RAB5A, RAB5B, RAB5C, RAB7A, RAB7B, RABEP1, RABEP2, RABEPK, RABGAP1L, RABGEF1, RAC1, RAC3, RACK1, RALA, RALB, RALBP1, RALY, RAMP1, RAMP2, RAMP3, RARA, RARG, RBP1, RCN3, RDH10, RDH8, RELA, REPS1, REPS2, REST, RGN, RHOBTB1, RHOBTB2, RHOJ, RHOQ, RHOU, RHOV, RIN1, RIN2, RIN3, RINL, RIT2, RNASEK, ROCK1, RORA, RPE65, RPTOR, RSPO1, RTN4, RUBCN, RUFY1, RUFY2, RWDD1, SACM1L, SAG, SAMD8, SAR1B, SC5D, SCAMP1, SCAMP5, SCAP, SCARA5, SCARB1, SCARB2, SCARF1, SCCPDH, SCD, SCD5, SCNN1A, SCP2, SCRIB, SCYL2, SDC1, SDCBP, SDR42E1, SDR42E2, SEC14L2, SEC24A, SELE, SELENOI, SELENOS, SERAC1, SERINC1, SERINC4, SERINC5, SERPINA12, SERPINE1, SESN2, SF1, SFRP4, SFTPA1, SFTPD, SGIP1, SGMS1, SGMS2, SGPL1, SH3BP1, SH3BP4, SH3GL1, SH3GL2, SH3GL3, SH3KBP1, SH3YL1, SHH, SIGLEC1, SIK1, SIRPA, SIRPB1, SIRPG, SIRT1, SIRT2, SIRT3, SIRT4, SLA2, SLAMF1, SLC11A1, SLC17A7, SLC22A13, SLC25A1, SLC25A17, SLC25A27, SLC25A46, SLC27A1, SLC27A2, SLC27A3, SLC27A4, SLC27A5, SLC27A6, SLC2A4, SLC30A5, SLC44A1, SLC44A2, SLC44A3, SLC44A4, SLC44A5, SLC45A3, SLC48A1, SLC7A5, SLC9B2, SMAP1, SMG1, SMPD1, SMPD2, SMPD4, SNAI1, SNAI2, SNAP25, SNAP91, SNCA, SNCB, SNCG, SNX1, SNX10, SNX12, SNX17, SNX18, SNX3, SNX33, SNX5, SNX9, SOAT1, SOAT2, SOCS1, SOCS2, SOCS3, SOCS4, SOCS5, SOCS6, SOCS7, SOD1, SORBS1, SORL1, SORT1, SOX9, SPACA3, SPG11, SPHK1, SPHK2, SPNS2, SPON2, SPP1, SPTLC1, SPTLC2, SPTLC3, SPTSSA, SPTSSB, SQLE, SRC, SRD5A1, SRD5A2, SRD5A3, SREBF1, SREBF2, SRPX, ST3GAL1, ST3GAL2, ST3GAL3, ST3GAL4, ST3GAL5, ST3GAL6, ST6GALNAC3, ST6GALNAC4, ST6GALNAC5, ST6GALNAC6, ST8SIA1, ST8SIA2, ST8SIA3, ST8SIA4, ST8SIA5, ST8SIA6, STAB1, STAB2, STAP1, STAR, STARD3, STARD4, STEAP2, STON1, STON2, STX1A, STX1B, SURF4, SYK, SYNE1, SYNJ1, SYNJ2, SYNJ2BP, SYNRG, SYP, SYT1, SYT11, SYT17, SYT2, SYT4, SYT5, SYT7, SYT8, TAFA4, TAFAZZIN, TAMM41, TBC1D24, TBC1D2B, TBC1D5, TBXAS1, TECR, TECRL, TF, TFR2, TFRC, TGFB1, TGM2, TH, THADA, THBS1, THEM4, THEM5, THNSL2, THRSP, TICAM1, TICAM2, TIMD4, TLCD1, TLCD2, TLCD3A, TLCD3B, TLCD4, TLR2, TLR4, TM6SF2, TM7SF2, TM9SF2, TM9SF4, TMEM108, TMEM150A, TMEM175, TMEM38B, TMEM68, TMEM97, TMX1, TNF, TNFRSF1A, TNK2, TNXB, TOM1, TOR1A, TPCN1, TPCN2, TPTE2, TREM2, TREX1, TRIB3, TRIP10, TSC2, TSG101, TSKU, TSPO, TTC39B, TTC7A, TTC7B, TUB, TULP1, TUSC2, TWIST1, TYRO3, TYROBP, TYRP1, TYSND1, UBE3A, UBQLN2, UBR4, UCP3, UGCG, UGT1A8, UGT8, UNC119, UNC13D, USF1, USF2, USH1G, USP20, USP33, USP6, UVRAG, VAC14, VAMP2, VAMP4, VAMP7, VAPA, VAV1, VAV2, VAV3, VDR, VEGFA, VIPAS39, VLDLR, VPS28, VPS33B, VTN, WASF1, WASF2, WASL, WDR54, WDTC1, WNT3A, WNT4, WNT5A, XBP1, XKR4, XKR5, XKR6, XKR7, XKR8, XKR9, YAP1, YES1, ZBTB20, ZC3H12A, ZFP36, ZFP36L1, ZFP36L2, ZFYVE16, ZFYVE9, ZNF703, ZNF750

Column: ADVS-9999-e78660-s001.xlsx-Table_S4-Top_10_hub_genes_from_Epithelial_Module_13
Genes (9): APOA5, CNIH4, CREG1, GM2A, LTAP1, MRPS21, SERPINB9, SPIDR, SPTSSA
